Paper: PMC11442411
Gene lists read by software from the paper's tables and supplementary files (Rummagene). Names were converted to human gene symbols, whatever the organism studied; row order is not kept.

Column: 13619_2024_Article_203.nxml-Table_1-Subunit
Genes (10): BRD9, PBRM1, BCL11B, ARID2, ARID1A, SMARCA2, SMARCC1, BCL7A, SMARCA4, SMARCC2

Column: 13619_2024_Article_203.nxml-Table_2-Subunit
Genes (10): CHD7, CHD1, SRCAP, CHD4, BPTF, EP400, ZNHIT1, KAT5, CHD8, SMARCA5
